Source: Rummagene, which extracts columns of genes from supplementary tables. Genes are given as human symbols even where the study used another organism, and not in the table's order.

Genes (28): SEPTIN11, ARHGAP44, PALLD, TCF3, TJP1, NRCAM, SOS1, CAMKK2, DLGAP1, MBNL1, PACS2, GABRG2, TACC2, KIFC3, DNM1L, GOLGA2, NUMA1, PACRGL, CSNK1D, MTSS2, PPHLN1, DMD, MAPT, ATP1B3, PLA2G6, ADD1, LRRFIP2, DCLK1
Column: lqac016.nxml--Event
Caption: brain dataset, we identified 447 events with significant differences (|ΔΨ| > 0.2, P < 0.0**1**)  Overview of the 34 DM1-relevant developmental splice events in the frontal cortexMBNL1ADD1TACC2MBNL2aMBNL2bMBNL2cTCF3PLA2G6SOS1ATP1B3LRRFIP2PALLDPACRGLSEPT11GABRG2NRCAMGOLGA2SORBS1aSORBS1bSORBS1cNUMA1CAMKK2DNM1LPPHLN1DCLK1PACS2TJP1KIFC3MTSS1LARHGAP44MAPTCSNK1DDLGAP1DMD

Paper: PMC8903011
